Paper: PMC9438516
Source: Rummagene, which extracts columns of genes from supplementary tables. Genes are given as human symbols even where the study used another organism, and not in the table's order.

Column: JMNI-22-411.nxml--Antibodies
Caption: Western blot was carried out as previous described[34]. The primary antibodies were listed in **Table 2**  Antibodies used in studyCD63CD9CD81CalnexinBaxBcl-2caspase-3LC3Beclin 1p62STK-4GAPDH
Genes (7): CASP3, CD63, BCL2, MAP1LC3A, GAPDH, CD81, CD9
